Source: Rummagene, which extracts columns of genes from supplementary tables. Genes are given as human symbols even where the study used another organism, and not in the table's order.

Genes (194): ADAMTS3 AKAP19 AKR1B1 AKR1E2 ALDOC ANKH ANPEP APCDD1L APOBEC3C APOL6 ARHGAP10 ASPNAT B2M BNC1 BTG3 C1QL2 CAMKV CARD16 CCDC8 CCND2 CCNJ CD40 CDK6 CDKL2 CDO1 CHODL CLDN6 CLIP4 COL11A2 COL23A1 CPNE8 CRABP2 CRYAB CSRP2 CX3CL1 CXCL1 DACT2 DBF4 DEMA1 DKK1 DNAI3 DPP10 DPYSL4 DRC11 DSC3 DZIP1 EFEMP1 EFS ELOVL3 EN2 ENPP2 FABP5 FADS2 FAM135A FAM78B FAS FBLIM1 FES FMOD FOXC2 FOXG1 GALNT13 GLYATL2 GNA15 GOLGA8A HAAO HAPLN3 HIF3A HOXA1 HOXA4 HOXA9 HOXB4 HOXC13 ID4 IFNGR2 IGF2BP3 INA IRAK3 IRX1 ITPRIPL1 JAK3 KCNC3 KCNH8 KCNK3 KCNMA1 KCNS1 KCTD14 KIAA1614 KIF19 KLHL21 KRT19 KRT7 LDHB LDHD LIMD2 LMO4 LPAR1 LPAR3 MAP4K1 MAPK4 ME3 MNX1 NACAD NDRG2 NKAPL NLRC5 NR2E1 NRN1 NYNRIN OCA2 ODC1 OSR1 OTX1 PAM PCDHB4 PDCD1LG2 PDLIM4 PLAT PLTP PON3 POU4F1 PPP1R14A PPP1R14C PROM1 PTGS2 PTH2R PYCARD RASSF10 RBP1 RNF212 SCGB3A1 SEMA7A SFRP1 SLC16A1 SLC22A16 SLC6A15 SLC7A4 SLFN11 SLFN12 SOSTDC1 SOX11 SPHKAP SPMIP5 STAC STAC2 STAT5A STK33 SUSD5 SYN2 TBX18 TCF15 TF TLX1 TLX3 TMEFF1 TMEM179 TMEM45A TMPRSS2 TNF TNFRSF10D TOX TRIM17 TRIM38 TSPYL5 TSTD1 TTC23 TTYH1 TUBB6 UBA7 USP44 VAMP8 VANGL2 VIM VIPR2 WT1 ZDBF2 ZIK1 ZNF132 ZNF154 ZNF208 ZNF300 ZNF334 ZNF454 ZNF471 ZNF48 ZNF501 ZNF502 ZNF577 ZNF660 ZNF662 ZNF667 ZNF677 ZNF75A ZSCAN23
Column: Table_1.xlsx-TableS3-194_DNA_methylation-driven_genes; Table_1.xlsx-TableS4-The_results_of_univariate_cox_proportional_hazard_regression; Table_1.xlsx-TableS5-The_results_of_Kaplan-Meier_survival_analysis
Caption: sites and 134 downregulated sites. The detailed differentially methylated CpG sites are shown in **Supplementary Table S1**  Click here for additional data file

Genes (2242): A2M AADACL2 AADAT AARS1 AARS2 AASS ABAT ABCA1 ABCB1 ABCB11 ABCB4 ABCC1 ABCC2 ABCC8 ABCC9 ABCG1 ABCG2 ABHD6 ABL1 ABL2 ACAA2 ACACA ACACB ACAD8 ACADM ACADS ACADSB ACAN ACAT1 ACAT2 ACE ACE2 ACHE ACKR3 ACLY ACO2 ACOX1 ACP1 ACSL1 ACSL3 ACSL4 ACSS1 ACSS2 ACTA1 ACTB ACTR2 ACTR3 ACVR1 ACVR1B ACVR1C ACVRL1 ACY1 ACY3 ADA ADAM17 ADAM28 ADAMTS5 ADCY1 ADCY2 ADCY5 ADGRG3 ADH1A ADH1B ADH1C ADH4 ADH5 ADH7 ADIPOR1 ADIPOR2 ADK ADORA1 ADORA2A ADORA2B ADORA3 ADRA1A ADRA1B ADRA1D ADRA2A ADRA2B ADRA2C ADRB1 ADRB2 ADRB3 ADSS1 ADSS2 AFG3L2 AGER AGTR1 AGTR2 AGXT AGXT2 AHCY AHR AIFM1 AKR1A1 AKR1B1 AKR1B10 AKR1C1 AKR1C2 AKR1C3 AKR1C4 AKR1D1 AKT1 AKT2 AKT3 ALAD ALAS1 ALAS2 ALB ALDH18A1 ALDH1A1 ALDH1A2 ALDH1A3 ALDH1B1 ALDH1L1 ALDH2 ALDH3A1 ALDH3A2 ALDH3B1 ALDH3B2 ALDH4A1 ALDH5A1 ALDH6A1 ALDH7A1 ALDH9A1 ALK ALKBH2 ALKBH3 ALOX12 ALOX15B ALOX5 ALOX5AP ALPG ALPL AMD1 AMHR2 AMT AMY1A AMY2A AMY2B ANG ANO1 ANPEP ANXA1 ANXA5 AOC1 AOC3 AOX1 APAF1 APC APEX1 APH1A APH1B APP APRT AQP1 AQP9 AR ARAF ARF1 ARG1 ARG2 ARPC1B ARPC2 ARPC3 ARPC4 ARPC5 ASIC1 ASIC2 ASIC3 ASL ASMT ASNS ASPA ASPH ASRGL1 ASS1 ATIC ATM ATOX1 ATP1A1 ATP1A2 ATP1A3 ATP1A4 ATP1B1 ATP1B2 ATP1B3 ATP2A1 ATP2A2 ATP2C1 ATP4A ATP4B ATP5F1A ATP5F1B ATP5F1C ATP5F1D ATP5PB ATP6V1A ATP6V1C1 ATR AURKA AURKB AURKC AVPR1A AVPR1B AVPR2 AXIN1 AXL AZGP1 AZIN2 B2M B3GAT1 B4GALT1 B4GALT2 B4GALT3 B4GALT4 BAAT BACE1 BAX BAZ2A BAZ2B BBOX1 BCAT1 BCAT2 BCHE BCL2 BCL2L1 BCL2L2 BCR BDH1 BDKRB1 BDKRB2 BGLAP BHMT BHMT2 BIRC2 BIRC3 BIRC5 BIRC7 BLK BLVRA BLVRB BMP1 BMP2 BMPR1A BMPR1B BMX BRAF BRD1 BRD2 BRD3 BRD4 BRD9 BRDT BRPF1 BRPF3 BRS3 BST1 BTK BTRC C1QBP C1R C5AR1 C8G CA1 CA10 CA11 CA12 CA13 CA14 CA2 CA3 CA4 CA5A CA5B CA6 CA7 CA8 CA9 CACNA1A CACNA1B CACNA1C CACNA1D CACNA1E CACNA1F CACNA1G CACNA1H CACNA1I CACNA1S CACNA2D1 CACNA2D2 CACNA2D3 CACNA2D4 CACNB1 CACNB2 CACNB3 CACNB4 CACNG1 CACNG2 CACNG3 CACNG4 CACNG5 CACNG6 CACNG7 CACNG8 CAD CALCA CALCR CALCRL CALM1 CALR CALY CAMK1D CAMK2A CAMK2G CAMK4 CAMLG CANT1 CARM1 CARS1 CARS2 CASP1 CASP3 CASP8 CASR CAT CATSPER1 CATSPER2 CATSPER3 CATSPER4 CBFB CBR1 CBS CCKAR CCKBR CCL2 CCL7 CCL8 CCNA2 CCNB1 CCND1 CCNE1 CCR1 CCR2 CCR3 CCR4 CCR5 CCR9 CD274 CD38 CD44 CD55 CDA CDC25A CDC25B CDC25C CDC42 CDC42BPA CDC7 CDH2 CDH5 CDIPT CDK1 CDK15 CDK2 CDK3 CDK4 CDK5 CDK5R1 CDK6 CDK7 CDK8 CDK9 CDKL2 CDKN1A CDO1 CEL CELA1 CENPE CERK CES1 CES3 CETP CFD CFTR CHAT CHD1 CHEK1 CHEK2 CHIT1 CHRFAM7A CHRM1 CHRM2 CHRM3 CHRM4 CHRM5 CHRNA1 CHRNA10 CHRNA2 CHRNA3 CHRNA4 CHRNA5 CHRNA6 CHRNA7 CHRNA9 CHRNB1 CHRNB2 CHRNB3 CHRNB4 CHRND CHRNE CHRNG CHUK CKB CKM CKMT1A CKMT2 CLCA1 CLCN1 CLCN2 CLCN3 CLCN7 CLCNKA CLCNKB CLK1 CLK3 CLK4 CMA1 CMPK1 CNGA3 CNR1 CNR2 COL1A1 COMT COX4I1 COX5A COX5B COX6A2 COX6B1 COX6C COX7A1 COX7B COX7C COX8A COXFA4 COXFA4L2 CPA1 CPA2 CPB1 CPQ CPS1 CPT1A CPT1B CPT2 CRAT CRBN CREB1 CREBBP CRH CRHR1 CRHR2 CRY1 CRY2 CRYZ CS CSAD CSF1 CSF1R CSF2RB CSK CSNK1A1 CSNK1D CSNK1E CSNK1G2 CSNK1G3 CSNK2A1 CSNK2A2 CTDSP1 CTH CTNNB1 CTNS CTPS1 CTSA CTSB CTSC CTSD CTSF CTSG CTSK CTSL CTSS CTSV CXCL2 CXCL8 CXCR1 CXCR2 CXCR3 CXCR4 CYB5R1 CYB5R3 CYBA CYBB CYCS CYP11A1 CYP11B1 CYP11B2 CYP17A1 CYP19A1 CYP1A1 CYP1A2 CYP1B1 CYP21A2 CYP26A1 CYP27B1 CYP2A13 CYP2A6 CYP2B6 CYP2C18 CYP2C19 CYP2C8 CYP2C9 CYP2D6 CYP2E1 CYP2J2 CYP3A4 CYP3A43 CYP3A5 CYP3A7 CYP4A11 CYP51A1 CYP7A1 CYSLTR1 CYSLTR2 CYTH2 DAGLA DAGLB DAO DAPK3 DARS1 DARS2 DBH DBI DCK DCLK2 DCN DDAH1 DDAH2 DDC DDR1 DDR2 DDX6 DGAT1 DGAT2 DGKA DHCR7 DHFR DHH DHODH DHPS DHRS3 DHRS4 DIO1 DKK1 DLAT DLD DLG4 DMD DMPK DNM1 DNM1L DNM2 DNMT1 DNMT3A DNMT3B DNPEP DOT1L DPEP1 DPP4 DPP7 DPYD DRD1 DRD2 DRD3 DRD4 DRD5 DYRK1A DYRK1B EARS2 EBP EDNRA EDNRB EED EEF2 EGF EGFR EGLN1 EGLN2 EGLN3 EHHADH EHMT1 EHMT2 EIF2A EIF2AK3 EIF2AK4 EIF2S1 EIF4E EIF4G1 EIF5A ELANE ELN ELOVL4 ENOX2 ENPEP ENPP1 ENPP2 ENTPD3 EP300 EPAS1 EPHA1 EPHA10 EPHA2 EPHA3 EPHA4 EPHA5 EPHA6 EPHA7 EPHA8 EPHB1 EPHB2 EPHB3 EPHB4 EPHB6 EPHX2 EPRS1 EPX ERBB2 ERBB3 ERBB4 ERN1 ERO1A ERO1B ESD ESR1 ESR2 ESRRA ESRRB ESRRG EWSR1 EZH2 F10 F12 F13A1 F2 F2R F2RL1 F7 F9 FAAH FAAH2 FABP2 FABP4 FABP6 FADS1 FADS2 FASN FBP1 FCGR1A FDFT1 FDPS FDX1 FDXR FECH FES FFAR1 FFAR2 FFAR3 FFAR4 FGA FGB FGF1 FGF2 FGFR1 FGFR2 FGFR3 FGFR4 FGG FGR FKBP1A FLI1 FLNA FLT1 FLT3 FLT4 FNTA FNTB FOLH1 FOLR2 FOLR3 FOXM1 FPGS FPR1 FPR2 FRK FSHR FTCD FURIN FXYD2 FYN G6PD GAA GABBR1 GABBR2 GABRA1 GABRA2 GABRA3 GABRA4 GABRA5 GABRA6 GABRB1 GABRB2 GABRB3 GABRD GABRE GABRG1 GABRG2 GABRG3 GABRP GABRQ GABRR1 GABRR2 GABRR3 GAD1 GAD2 GADL1 GAK GALE GAMT GANAB GANC GAPDH GAPDHS GART GAST GATB GATM GBA1 GBF1 GCAT GCDH GCGR GCK GCLC GCLM GCSH GET3 GFER GFUS GGCX GGPS1 GGT1 GHR GHRHR GHSR GJA1 GJA10 GJA3 GJA4 GJA5 GJA8 GJA9 GJB1 GJB2 GJB3 GJB4 GJB5 GJB6 GJB7 GJC1 GJC2 GJC3 GJD2 GJD3 GJD4 GJE1 GLB1 GLDC GLI1 GLI2 GLO1 GLP1R GLRA1 GLRA2 GLRA3 GLRB GLRX GLRX2 GLS GLS2 GLUD1 GLUD2 GLUL GLYAT GLYATL1 GLYATL2 GM2A GMPS GNAS GNG2 GNMT GNRH1 GNRHR GOT1 GOT2 GP9 GPBAR1 GPD1 GPER1 GPI GPR119 GPR12 GPR139 GPR143 GPR17 GPR18 GPR35 GPR39 GPR55 GPR84 GPRC5A GPRC6A GPT GPT2 GPX1 GPX2 GPX3 GPX4 GPX5 GPX6 GPX7 GPX8 GRIA1 GRIA2 GRIA3 GRIA4 GRID1 GRID2 GRIK1 GRIK2 GRIK3 GRIK4 GRIK5 GRIN1 GRIN2A GRIN2B GRIN2C GRIN2D GRIN3A GRIN3B GRK2 GRK3 GRM1 GRM2 GRM3 GRM4 GRM5 GRM6 GRM7 GRM8 GRPR GSK3A GSK3B GSR GSS GSTA1 GSTA2 GSTA3 GSTA4 GSTA5 GSTK1 GSTM1 GSTM2 GSTM3 GSTM4 GSTM5 GSTO1 GSTO2 GSTP1 GSTT1 GSTZ1 GUCY1A1 GUCY1A2 GUCY1B1 GUCY2C H6PD HABP2 HADH HADHA HAGH HAL HAO1 HAO2 HAPLN1 HAPLN3 HAPLN4 HARS1 HASPIN HBA1 HBB HBE1 HBG1 HCAR1 HCAR2 HCAR3 HCK HCN1 HCN2 HCN3 HCN4 HCRT HCRTR1 HCRTR2 HDAC1 HDAC10 HDAC11 HDAC2 HDAC3 HDAC4 HDAC5 HDAC6 HDAC7 HDAC8 HDAC9 HDC HGS HHAT HIBADH HIBCH HIF1A HIF1AN HINT1 HIPK3 HK2 HLA-A HLCS HMGB1 HMGCR HMGCS2 HMMR HMOX1 HMOX2 HNF4A HNMT HPD HPGD HPGDS HPN HPRT1 HRAS HRH1 HRH2 HRH3 HRH4 HS3ST3A1 HSD11B1 HSD11B2 HSD17B1 HSD17B10 HSD17B2 HSD17B3 HSD17B4 HSD17B6 HSD17B7 HSD17B8 HSD3B1 HSD3B2 HSP90AA1 HSP90AB1 HSP90B1 HSPA1A HSPA5 HSPA8 HSPB1 HTR1A HTR1B HTR1D HTR1E HTR1F HTR2A HTR2B HTR2C HTR3A HTR3B HTR4 HTR5A HTR6 HTR7 IARS1 IARS2 ICAM1 IDE IDH1 IDH2 IDH3A IDH3B IDH3G IDO1 IFNG IGF1R IGF2R IGSF10 IHH IKBKB IKBKG IL10 IL12A IL12B IL17A IL1B IL3 IL4I1 IL5 IL5RA IL6 IMPA1 IMPDH1 IMPDH2 INCENP INPP5D INS INSR INSRR IRAK4 IRF3 ITGA2 ITGA2B ITGA4 ITGA5 ITGAL ITGAV ITGB1 ITGB2 ITGB3 ITGB6 ITGB7 ITK ITPA ITPR1 ITPR2 ITPR3 IVD JAK1 JAK2 JAK3 JUN KARS1 KAT2A KAT2B KAT5 KCNA1 KCNA10 KCNA2 KCNA3 KCNA4 KCNA5 KCNA6 KCNA7 KCNB1 KCNB2 KCNC1 KCNC2 KCNC3 KCNC4 KCND1 KCND2 KCND3 KCNE1 KCNF1 KCNG1 KCNG2 KCNG3 KCNG4 KCNH1 KCNH2 KCNH3 KCNH4 KCNH5 KCNH6 KCNH7 KCNH8 KCNJ1 KCNJ10 KCNJ11 KCNJ12 KCNJ13 KCNJ14 KCNJ15 KCNJ3 KCNJ4 KCNJ5 KCNJ6 KCNJ8 KCNK1 KCNK10 KCNK12 KCNK13 KCNK15 KCNK18 KCNK2 KCNK3 KCNK4 KCNK6 KCNK9 KCNMA1 KCNMB1 KCNMB2 KCNMB3 KCNMB4 KCNN1 KCNN2 KCNN3 KCNN4 KCNQ1 KCNQ2 KCNQ3 KCNQ4 KCNQ5 KCNS1 KCNS2 KCNS3 KCNT2 KCNV1 KCNV2 KCTD12 KCTD16 KCTD8 KDM1A KDM2A KDM3A KDM4A KDM4B KDM4C KDM4E KDM5A KDM5C KDM5D KDM6A KDM6B KDM7A KDR KEAP1 KHK KIF11 KIF18A KIT KLF4 KMO KRAS KRT12 KRT7 KRTAP5-2 KYAT1 KYAT3 KYNU L3HYPDH L3MBTL1 L3MBTL3 LAP3 LARS1 LARS2 LCK LCMT1 LCMT2 LCT LDHA LDHAL6A LDHAL6B LDHB LDHC LDLR LGSN LHCGR LIAS LIF LIG1 LIG3 LIMK1 LIMK2 LIPE LIPF LIPT1 LPA LPAR1 LPAR2 LPAR3 LPAR5 LPL LRAT LRP2 LRRK2 LSM6 LSS LTA4H LTB4R LTB4R2 LTC4S LTF LY96 LYN LYPLA1 LYZ M6PR MALT1 MAN1B1 MAN2A1 MAOA MAOB MAP1A MAP2 MAP2K1 MAP2K2 MAP2K5 MAP2K7 MAP3K1 MAP3K10 MAP3K11 MAP3K2 MAP3K5 MAP3K6 MAP3K7 MAP3K8 MAP3K9 MAP4 MAP4K5 MAPK1 MAPK10 MAPK11 MAPK12 MAPK13 MAPK14 MAPK3 MAPK7 MAPK8 MAPK8IP1 MAPK9 MAPKAPK2 MAPT MARK1 MARK3 MAT1A MAT2A MBL2 MBTPS1 MC1R MC2R MC3R MC4R MC5R MCCC1 MCCC2 MCHR1 MCL1 MCOLN3 MDH1 MDH2 MDM2 MDM4 ME1 ME2 ME3 MELK MERTK MET METAP2 MGAM MGLL MGMT MGST1 MGST2 MGST3 MIF MKNK1 MKNK2 MLNR MMAA MMACHC MME MMP1 MMP10 MMP11 MMP12 MMP13 MMP14 MMP15 MMP16 MMP17 MMP19 MMP2 MMP20 MMP21 MMP23B MMP24 MMP25 MMP26 MMP27 MMP28 MMP3 MMP7 MMP8 MMP9 MMUT MOCOS MPL MPO MRE11 MRGPRX1 MRTFA MSMO1 MST1R MT-CO1 MT-CO2 MT-CO3 MT-ND1 MT-ND2 MT-ND3 MT-ND4 MT-ND4L MT-ND5 MT-ND6 MTAP MTFMT MTHFD1 MTHFD2 MTHFR MTNR1A MTNR1B MTOR MTR MTRR MTTP MUC2 MYBPC3 MYC MYD88 MYH2 MYLK MYLK2 NADSYN1 NAE1 NAGK NAGLU NAGPA NAGS NALCN NAMPT NARS1 NARS2 NAT10 NCAN NCF1 NCF2 NCF4 NCOA1 NCOA2 NCOR2 NDC80 NDUFA1 NDUFA10 NDUFA11 NDUFA12 NDUFA13 NDUFA2 NDUFA3 NDUFA5 NDUFA6 NDUFA7 NDUFA8 NDUFA9 NDUFAB1 NDUFB1 NDUFB10 NDUFB2 NDUFB3 NDUFB4 NDUFB5 NDUFB6 NDUFB7 NDUFB8 NDUFB9 NDUFC1 NDUFC2 NDUFS1 NDUFS2 NDUFS3 NDUFS4 NDUFS5 NDUFS6 NDUFS7 NDUFS8 NDUFV1 NDUFV2 NDUFV3 NEDD4 NEIL1 NEK11 NEU1 NEU2 NEUROD1 NFATC1 NFE2L2 NFKB1 NFKB2 NFKBIA NFS1 NGF NGFR NISCH NLRP3 NMBR NNMT NNT NOS1 NOS2 NOS3 NOX1 NOX4 NOXO1 NPBWR1 NPC1L1 NPEPPS NPPB NPR1 NPSR1 NPY1R NPY2R NPY5R NQO1 NQO2 NR0B1 NR1H2 NR1H3 NR1H4 NR1I2 NR1I3 NR2C2 NR3C1 NR3C2 NR5A1 NR5A2 NRAS NRP1 NSDHL NT5C2 NT5E NTRK1 NTRK2 NTRK3 NTSR1 NTSR2 NUAK1 NUAK2 NUDT1 OAT OAZ1 OAZ2 OAZ3 ODC1 OGA OGDH OGFOD1 OGFOD2 OPLAH OPRD1 OPRK1 OPRL1 OPRM1 ORM1 ORM2 OTC OXCT1 OXCT2 OXER1 OXGR1 OXT OXTR P2RX3 P2RX4 P2RX7 P2RY1 P2RY10 P2RY11 P2RY12 P2RY13 P2RY2 P2RY4 P2RY6 P3H1 P3H2 P3H3 P4HA1 P4HA2 P4HB P4HTM PADI1 PADI2 PADI3 PADI4 PADI6 PAH PAICS PAK1 PAK2 PAK3 PAK4 PAK5 PAK6 PAM PANX1 PANX2 PANX3 PAPOLA PARP1 PARP15 PARP2 PARP3 PARS2 PASK PBRM1 PC PCCA PCCB PCTP PCYT1A PCYT1B PDE10A PDE11A PDE1A PDE1B PDE1C PDE2A PDE3A PDE3B PDE4A PDE4B PDE4C PDE4D PDE5A PDE6A PDE6B PDE6C PDE6D PDE6G PDE6H PDE7A PDE7B PDE8A PDE8B PDE9A PDGFD PDGFRA PDGFRB PDHA1 PDHA2 PDHB PDK1 PDK2 PDPK1 PDXDC1 PDXK PDXP PECR PFAS PFKFB3 PGD PGF PGGT1B PGR PGRMC1 PHF8 PHGDH PHOSPHO1 PHYH PHYKPL PI3 PI4K2A PI4K2B PI4KA PI4KB PIEZO1 PIK3C3 PIK3CA PIK3CB PIK3CD PIK3CG PIK3R1 PIK3R2 PIK3R3 PIKFYVE PIM1 PIM2 PIM3 PIP5K1C PIPOX PKD1 PKD2 PKD2L1 PKIA PKLR PKM PKMYT1 PKN1 PKN2 PLA2G1B PLA2G2A PLA2G2E PLA2G4A PLA2G6 PLA2G7 PLAT PLAU PLAUR PLCB2 PLCB3 PLCD1 PLCG1 PLCG2 PLCL1 PLD1 PLD2 PLEKHA1 PLG PLK1 PLK2 PLK3 PLK4 PLOD1 PLOD2 PLOD3 PLPBP PNKP PNLIP PNP PNPO POLA1 POLA2 POLB POLD1 POLE POLE2 POLE3 POLE4 POLR2A POMC PON1 POR PORCN POU2F2 POU5F1 PPARA PPARD PPARG PPAT PPCDC PPIA PPIB PPIC PPIF PPIG PPIH PPM1D PPP2CA PPP2CB PPP3CA PPP3R2 PRC1 PRDX2 PRDX5 PREP PRKAA1 PRKAA2 PRKAB1 PRKAB2 PRKACA PRKAG1 PRKAG2 PRKAG3 PRKAR1A PRKAR2B PRKCA PRKCB PRKCD PRKCE PRKCG PRKCH PRKCI PRKCQ PRKCZ PRKDC PRKG1 PRKX PRLR PRMT1 PRMT3 PRMT5 PRMT6 PRNP PROC PRODH PROS1 PROZ PRSS1 PSAT1 PSEN1 PSEN2 PSENEN PSMA1 PSMA2 PSMA3 PSMA4 PSMA5 PSMA6 PSMA7 PSMA8 PSMB1 PSMB10 PSMB11 PSMB2 PSMB3 PSMB4 PSMB5 PSMB6 PSMB7 PSMB8 PSMB9 PSMD1 PSMD2 PTAFR PTGDR PTGDR2 PTGER1 PTGER2 PTGER3 PTGER4 PTGES PTGFR PTGIR PTGIS PTGR1 PTGR2 PTGS1 PTGS2 PTK2 PTK2B PTK6 PTPMT1 PTPN1 PTPN11 PTPN2 PTPN4 PTPN6 PTPRE PTPRS PYCR1 PYCR2 PYCR3 PYGB PYGL PYGM QDPR QPRT RAB9A RAC1 RAC2 RAC3 RAD51 RAF1 RALA RALB RAMP1 RAPGEF3 RAPGEF4 RARA RARB RARG RARRES1 RBP1 RBP3 RBP4 RDH11 RDH12 RDH13 RDH14 RDH5 RDH8 REG1A RELA REN RENBP RET RETSAT RFK RGS4 RGS8 RHO RHOA RHOC RIDA RIPK1 RIPK2 RLBP1 RNASE1 RNASE3 RNPEP ROCK1 ROCK2 RORA RORB RORC ROS1 RPL10L RPL11 RPL13A RPL15 RPL19 RPL23 RPL23A RPL26L1 RPL3 RPL37 RPL8 RPS2 RPS6KA1 RPS6KA2 RPS6KA3 RPS6KA4 RPS6KA5 RPS6KA6 RPS6KB1 RRM1 RRM2 RRM2B RSL24D1 RTCB RXRA RXRB RXRG RYR1 RYR2 RYR3 S100A1 S100A12 S100A13 S100A2 S100A4 S100B S100P S1PR1 S1PR2 S1PR3 S1PR4 S1PR5 SAA1 SCD SCLY SCN10A SCN11A SCN1A SCN1B SCN2A SCN2B SCN3A SCN3B SCN4A SCN4B SCN5A SCN7A SCN8A SCN9A SCNN1A SCNN1B SCNN1D SCNN1G SDHA SDHB SDHC SDHD SDS SDSL SEC14L2 SEC14L3 SEC14L4 SELE SELL SELP SENP2 SEPSECS SERPINA6 SERPINB3 SERPINC1 SERPIND1 SERPINE1 SFRP1 SGK1 SGK2 SGK3 SGPL1 SH2B3 SHBG SHH SHMT1 SHMT2 SI SIGLEC1 SIGMAR1 SIK1 SIRT1 SIRT2 SIRT3 SIRT5 SLC10A1 SLC10A2 SLC12A1 SLC12A2 SLC12A3 SLC12A4 SLC12A5 SLC13A1 SLC13A2 SLC13A3 SLC15A1 SLC15A2 SLC15A3 SLC15A4 SLC16A1 SLC16A2 SLC16A3 SLC16A4 SLC16A5 SLC16A6 SLC16A7 SLC16A8 SLC18A1 SLC18A2 SLC18A3 SLC19A1 SLC19A2 SLC19A3 SLC1A1 SLC1A2 SLC1A3 SLC1A4 SLC1A5 SLC1A6 SLC1A7 SLC22A11 SLC22A12 SLC22A6 SLC22A8 SLC23A1 SLC23A2 SLC25A10 SLC25A12 SLC25A13 SLC25A15 SLC25A18 SLC25A2 SLC25A22 SLC25A4 SLC25A5 SLC25A6 SLC29A1 SLC29A4 SLC2A1 SLC2A2 SLC2A3 SLC2A4 SLC32A1 SLC36A1 SLC36A2 SLC37A4 SLC38A3 SLC38A5 SLC3A1 SLC46A1 SLC47A1 SLC47A2 SLC52A2 SLC5A1 SLC5A11 SLC5A2 SLC5A3 SLC5A6 SLC5A8 SLC6A1 SLC6A11 SLC6A12 SLC6A13 SLC6A14 SLC6A2 SLC6A3 SLC6A4 SLC6A5 SLC6A7 SLC6A8 SLC6A9 SLC7A1 SLC7A11 SLC7A2 SLC7A3 SLC7A4 SLC7A8 SLC7A9 SLC8A1 SLC9A1 SLCO1A2 SLCO1B1 SLCO1B3 SLCO1C1 SLCO2B1 SLK SMAD2 SMAD3 SMARCA4 SMN1 SMO SMOX SMPD1 SMS SMURF2 SMYD2 SNCA SNU13 SOAT1 SOAT2 SOD1 SOD2 SORD SORT1 SPHK1 SPHK2 SPIRE2 SPR SPTLC1 SPTLC2 SPTLC3 SQLE SRC SRD5A1 SRD5A2 SRF SRMS SRPK1 SRPK2 SRR SST SSTR1 SSTR2 SSTR3 SSTR4 SSTR5 STAT1 STAT3 STAT5B STK10 STK17A STK17B STK24 STK33 STK4 STMN4 STS SUCLA2 SUCLG1 SUCLG2 SUCNR1 SULT1E1 SULT2A1 SULT2B1 SV2A SYK TAAR1 TAC1 TACC3 TACR1 TACR2 TACR3 TAOK2 TARS1 TARS2 TAS1R2 TAT TBXA2R TBXAS1 TCF4 TEK TERT TFF2 TGFB1 TGFBR1 TGFBR2 TGM2 TH THBD THNSL1 THRA THRB TK2 TLR1 TLR2 TLR3 TLR4 TLR7 TLR8 TLR9 TMLHE TNF TNFSF10 TNFSF11 TNFSF13B TNK1 TNK2 TNKS TNKS2 TNNC1 TNNC2 TOP1 TOP1MT TOP2A TOP2B TP53 TPH1 TPH2 TPK1 TPMT TPO TPP2 TPSAB1 TRDMT1 TREM1 TRHR TRIO TRPA1 TRPC1 TRPC3 TRPC4 TRPC5 TRPC6 TRPC7 TRPM2 TRPM3 TRPM4 TRPM5 TRPM6 TRPM7 TRPM8 TRPV1 TRPV2 TRPV3 TRPV4 TRPV5 TRPV6 TSPO TSSK1B TTK TTR TUBA1A TUBA1B TUBA1C TUBA3C TUBA3D TUBA3E TUBA4A TUBA8 TUBB TUBB1 TUBB2A TUBB2B TUBB3 TUBB4A TUBB4B TUBB6 TUBB8 TUBD1 TUBE1 TUBG1 TXK TXN TXNDC12 TXNRD1 TYK2 TYMP TYMS TYR TYRO3 UBA3 UBE2N UCHL5 UCK2 UCKL1 UCP1 UCP2 UCP3 UGCG UGDH UGT1A1 UGT1A6 UGT1A9 UGT3A1 USP1 USP10 USP13 USP14 USP2 USP7 USP9X UTRN UTS2R VARS1 VCAM1 VCAN VCP VDAC2 VDR VEGFA VKORC1 VKORC1L1 VWF WARS1 WARS2 WAS WASL WDR5 WEE1 WNT5A WWP1 XDH XIAP XPO1 YARS1 YARS2 YES1 ZACN ZNF215
Column: Table_1.xlsx-TableS6-Unnamed_1
Caption: sites and 134 downregulated sites. The detailed differentially methylated CpG sites are shown in **Supplementary Table S1**  Click here for additional data file

Paper: PMC8567755 (part 2 of 2)
